Paper: PMC11361405
Gene lists read by software from the paper's tables and supplementary files (Rummagene). Names were converted to human gene symbols, whatever the organism studied; row order is not kept.

Column: iovs-65-10-37_s004.xlsx-Sheet1-表1
Genes (37): ABCA2, ABCA3, ABCA7, ABCB5, ABCC1, ABCC10, ABCD2, AGRN, CCNA2, CCNB1, CCNB2, CDK1, CDK2, CDKN1A, CEACAM1, DLL3, FCGR1A, FTH1, HMOX1, IGF2, IGF2BP2, ITGA7, JAG2, JUN, KEAP1, LAMA5, LAMB2, LAMC3, MAPK13, MITF, NFATC2, NQO1, PDGFRB, SLC45A2, SQSTM1, TXNIP, TYR
